Paper: PMC12594532
Source: Rummagene, which extracts columns of genes from supplementary tables. Genes are given as human symbols even where the study used another organism, and not in the table's order.

Column: medgen-37-4-medgen-2025-2045.nxml-Table_2-Gene_s_alteration
Genes (7): EGFR NF1 NF2 PIK3CA PTEN RET VHL
